Paper: PMC12872615
Source: Rummagene, which extracts columns of genes from supplementary tables. Genes are given as human symbols even where the study used another organism, and not in the table's order.

Column: 41598_2025_Article_34824.nxml-Table_3-Names
Genes (8): GPX7 LAP3 GAPDH SPP1 GSTM2 PGD GCLC GPX1
